Paper: PMC5582454
Gene lists read by software from the paper's tables and supplementary files (Rummagene). Names were converted to human gene symbols, whatever the organism studied; row order is not kept.

Column: Table4.XLSX-Sheet0-2000-2017_QIAGEN_All_rights_reserved
Caption: 16 different molecule types and 247 upstream transcriptional regulators (all listed on Supplementary Table **S4**)  List of upstream regulators identified by the Ingenuity's Upstream regulator Analysis  Click here for additional data file
Genes (203): ABL1 ACVR1C ADCYAP1R1 ADM ADORA2A ADRA1A ADRA1B ADRA1D ADRB3 AFP AGR2 AGTR1 APEX1 APOA4 ARAF ATP1A2 ATP2B2 ATXN7 B4GALNT1 BTRC CACNA1C CALCR CAMK2A CBX3 CBX5 CD38 CD74 CD86 CDK1 CDK5 CDK5R2 CEBPA CHRNA5 CREB1 CREB3 CREBBP CREM CRY1 CRY2 CSF2RA CSF2RB CSF3R CSNK2A1 CST3 CYB5R4 CYSLTR1 DAB2 DBH DEF6 DESI2 DLG4 DPAGT1 DRD1 DRD3 DUSP4 DYNLL1 E2F1 E2F4 E2F6 EGF EIF2AK3 ELK3 EPAS1 EPHB1 EPHX2 ERVW-1 EWSR1 F2R F2RL3 FANCD2 FGF14 FGFR4 GABRG2 GAD1 GAL GALP GCG GCGR GFER GLP1R GNAO1 GNAQ GNB1 GNB2 GPER1 GPNMB GRAP GRHL2 GRK2 GRM5 H1-6 HDC HIVEP2 IAPP IL11RA IL1B IL2RB IL3 IL5 ILF2 ILF3 IRAK4 ITCH ITPR1 JAK2 KCNJ2 KIDINS220 KISS1 KLB KLF5 KMT5B LIF MAP2K1 MAP3K14 MAPK13 MAPK14 MAPK8 MAPK8IP1 MAPK8IP2 MAX MC4R MED14 MEF2A MFN2 MIF MST1R MTBP NDUFA13 NEK6 NKX3-1 NOD1 NSD2 NTF4 NTRK1 NTS OGG1 OPRK1 OSTM1 OXTR PDE3A PDE4B PDE6B PDGFB PELP1 PENK PLAT POU2F2 POU4F3 PPP1R1B PRDM1 PRKAR1A PRKAR2B PROK2 PTEN PTGER1 PTGS2 RAF1 RAMP3 RBM24 RBPJ RELA RHOA RPS6KA3 RPS6KA4 RPS6KA5 RYR2 SBDS SCN1B SCN7A SELENOS SFN SFTPA2 SH3KBP1 SNCA SRC SSTR2 STXBP4 TACR1 TBPL1 TBR1 TEAD1 TEAD3 TH TICAM2 TLR3 TLR9 TMBIM6 TMEM184A TNF TNFSF13B TOR2A TRAF4 TREM1 TRPV1 UCN USE1 VEGFC WT1 WWP1 XPA YAP1 YWHAZ YY1
